Gene lists read by software from the paper's tables and supplementary files (Rummagene). Names were converted to human gene symbols, whatever the organism studied; row order is not kept.

Genes (9): APAF1, ARHGAP24, BCL2, CD44, EZH2, FNTA, GOLPH3, PTEN, SOX2
Column: main.nxml--Target_Gene
Caption: of bladder cancer, other coding genes (Table 3 and Fig. 3) and noncoding RNAs (**Table 4**)  Noncoding RNAs sensitize chemoresistance of bladder cancer in experimental studiesCDK6, SIRT1CD44GOLPH3TCF1, LEF1CCND2, P2RY1EZH2Wnt5aIGF-1RPTENBcl-w, SurvivinNetrin-1Glut1SOX2Bcl-2APAF1FNTAp73

Paper: PMC9263750
